Paper: PMC12002650
Gene lists read by software from the paper's tables and supplementary files (Rummagene). Names were converted to human gene symbols, whatever the organism studied; row order is not kept.

Column: main.nxml-Table_2-OS; main.nxml-Table_3-DFS
Genes (9): RAN CAPNS1 KRT19 RAMP3 CLU JPT1 TAF9B DPT SPRY2
